Gene lists read by software from the paper's tables and supplementary files (Rummagene). Names were converted to human gene symbols, whatever the organism studied; row order is not kept.

Genes (399): APBB1IP, PRDM1, ASAH1, SERPINF1, SKAP2, LILRB4, PILRA, KLF2, PPARD, FAM135A, OGFRL1, A2M, SLCO2B1, ADCY7, IRF8, TBXAS1, MS4A4A, PLD4, TSC22D2, SWAP70, PSAP, RNASE6, C1orf54, FMNL3, ARHGAP22, RNF130, PXDC1, CPVL, IL18, HLA-DMB, MGAT4A, SNAP23, MFSD12, GNB4, LMO2, THEMIS2, LGMN, VSIR, TGFBR1, CLEC7A, SAT1, OLFML3, ARHGAP18, ITPR2, RASGEF1B, CD33, LAIR1, SHTN1, BTK, ARID3A, IL13RA1, PLEK, MILR1, MAFB, ABR, GSN, BIN1, HCK, SOCS6, EPSTI1, TNFAIP2, NPC2, MX1, C1QA, CCL4, LILRB1, TNFSF13B, SH2B3, CITED2, KLF6, CD4, RGS16, TLR2, SLC31A2, FGD4, TMEM106A, CYTH4, CD86, RAB32, RHOB, PALD1, TNS3, ITGAM, PLEKHO2, SNCA, VMO1, IFI44L, USP53, CXCL16, TRIB1, HNRNPU, HLA-DRB5, B3GNT5, RNASET2, CD14, CEBPA, ADA2, RNF144B, C3, CD83, PARP14, P2RY13, GADD45B, APOE, SRGAP2B, EGR2, HLA-DOA, ENTPD1, IFI27, NR4A1, CH25H, SLC29A1, CSF3R, AP1B1, BLNK, OTUD1, FTL, PIK3AP1, IFIT2, CTTNBP2NL, LYN, TBC1D12, C1QC, PYCARD, CTSH, CSF2RA, CPED1, SPATA13, SCAMP2, CTSZ, TYROBP, CCL4L2, LYL1, DNAJB4, HS3ST1, EBI3, MEF2C, OSM, CD68, AXL, SH3TC1, RNF135, AKR1A1, TMIGD3, FGL2, SFMBT2, RPS6KA1, CD74, LPAR6, SNX29, MGST2, ABL2, GAS6, HLA-DPA1, HLA-DQA2, RAB20, NRP2, GPR84, CYBB, SLC8A1, ID2, CIITA, CD300A, NAGA, LRRC8C, ST3GAL6, SLC11A1, GAPT, IFI30, TM6SF1, PLXDC2, RGS2, SCIN, PADI2, HAMP, ITGAX, VSIG4, SCIMP, LTC4S, STAB1, NR4A3, RASGRP3, SCPEP1, TREM2, KIAA0930, PTGS2, MSR1, SIRPA, RNASE2, CX3CR1, APOC1, TLR7, PLAU, CCL3L1, FSCN1, HTRA1, FPR1, TMEM51, C3AR1, ADAM28, HLA-DPB1, DNASE2, SPP1, CCL2, SYK, MEF2A, CSF1R, FOLR2, HPGDS, PAK1, C1orf162, TMEM119, TLR1, PTAFR, HMOX1, FCER1G, RGS10, CCL3, PLK3, RIPK2, MS4A6A, ADORA3, CYTL1, SRGAP2C, RGS19, CD84, RGS12, DAB2, SRGAP2, NUDT3, LPCAT2, DUSP1, RBM47, HLA-DRB1, LAT2, MAF, RB1, HLA-DQA1, BMP2K, IER3, SPTLC2, RGS1, GAL3ST4, LAPTM5, NAIP, FMNL2, DNAJA4, LIPA, MS4A7, LY86, EPB41L2, MFSD1, RIN2, ADAP2, SPINT2, TNFSF10, CNPY3, ITM2B, CD40, ZFHX3, KCTD12, SGK1, LY96, OTULINL, ADGRE2, CD81, GLDN, TYMP, SPI1, MMP2, PLA2G15, C2, ALOX5, GLA, RASSF4, TFEC, FGD2, ALPK1, CD163, ST6GAL1, PLCB2, STX7, LPAR5, TRPM2, CCRL2, ALDH2, GNG7, UNC93B1, GPR34, SLC8B1, RHBDF2, LTBR, OLR1, ATP8B4, KCNQ3, TASL, SMCO4, LHFPL2, HOMER3, CCR1, LRRK1, SLC2A5, BCL2A1, MAFF, GAA, OAS1, DSE, ARL5A, FCGBP, MTUS1, HAVCR2, ACSL1, JDP2, PYGL, HLA-DQB1, RASAL2, TCOF1, GM2A, CD302, PTGS1, ATP6V0A1, MMD, SIGLEC10, HLA-DMA, CPM, ALAS1, ALOX5AP, IL1RN, IL17RA, FCGR2A, PDGFB, CHN2, VASH1, LST1, IER5, SLC7A7, LGALS9, BAG3, TLR4, NCK2, GPX1, MNDA, XAF1, BHLHE41, KLHL6, AIF1, PPP1R15A, MRC2, SLC15A3, CYFIP1, DOCK4, EGR3, ARHGAP24, EPB41L3, NFKBID, C1QB, P2RX4, ANKRD22, CCL3L3, TMEM176B, FRMD4A, FCGR1A, YWHAH, IL1B, CALHM6, IFNGR1, IL1A, WDFY4, NPL, ITPRIPL2, POU2F2, NCKAP1L, PECAM1, P2RX7, MKNK1, FCGRT, ATP6V1B2, P2RY12, SLC9A9, ENG, IL6R, IGSF6, KLF4, FYB1, PLEKHO1, TMEM176A, FCGR3A, CREG1, MERTK, HLA-DRA, JAK2, IGF1, MX2, DENND3, PHACTR1, HSPB1, MYOF, TNF, SORL1
Column: 262_2025_4206_MOESM2_ESM.xlsx-Supplementary_Table_8-Supplementary_Table_8_The_feature_gene_set_of_microglia_for_adjuesting_bulk_RNA-Seq_data

Genes (126): GLDN, MFSD12, CTDNEP1, MT-ND6, MRPL33, NDUFA3, FKBP8, SRSF9, RPL17, EEF1D, ARL6IP4, CCL4L2, ATP5PO, S100A4, KRTCAP2, PAK1, ATP5MF, RPL36A, NOP53, EIF3L, CH25H, HLA-C, S100A10, SELENOW, PIH1D1, RPS17, TAOK1, RPL31, JPT1, CBX3, RTRAF, ATP5PD, TMEM176A, CTSZ, SELENOH, ATP5MG, HMGB2, H3-3A, SP110, CHMP4A, LGALS1, CCL3, ARL5A, MESD, ADA2, SELENOT, IFI27, MERTK, LGALS3, OLFML3, COPS9, REX1BD, CD81, TMEM176B, ANXA1, LPAR6, ABL2, GABARAP, ELOC, SCIN, ATP5MC2, IFITM3, VEGFB, GRK2, MT-CO2, ARHGDIA, IGF1, IFI6, RGCC, ATP5F1A, PPIB, ATP5PB, ATP5F1B, STAB1, RTF2, TUBA1B, IER5L, PGAM1, ATP5F1E, FOLR2, S100A6, ATP5PF, SELENOK, FYB1, ELOB, ATP5ME, EIF4A1, TRIR, ATP5F1C, NCK2, DYNC1I2, CD68, RGS2, NUDT3, EGR1, NDUFV2, CCL3L3, NAIP, PRELID1, ATP5MC3, CCL2, ATP5MJ, KDM6B, H4C3, RACK1, TNFSF12, ATP5IF1, ATP5F1D, WASHC4, DDT, RPS10, SIRAL2, RPL41, LY6E, GAPDH, ARPC1B, TAF10, ALDOA, ROMO1, ATP5MK, TMIGD3, HSPB1, RPS4X, VSIR, BIN1, RGS1
Column: 262_2025_4206_MOESM2_ESM.xlsx-Supplementary_Table_9-Supplementary_Table_9_The_age-reated_feature_gene_set_of_microglia_for_adjuesting_bulk_RNA-Seq_data

Paper: PMC12612434
